Source: Rummagene, which extracts columns of genes from supplementary tables. Genes are given as human symbols even where the study used another organism, and not in the table's order.

Genes (6): C7 C3 C5 C2 C4A C6
Column: main.nxml--ID
Caption: and the scenario's elements. The information about the criteria and options is condensed in **Table 4**  Criteria for developing wood pellets as renewable energyC1C2C3C4C5C6C7

Paper: PMC10020010
